Paper: PMC12109585
Gene lists read by software from the paper's tables and supplementary files (Rummagene). Names were converted to human gene symbols, whatever the organism studied; row order is not kept.

Column: cimb-47-00342.nxml-Table_2-Potential_Core_Targets
Genes (5): AKT1, PIK3CA, PIK3R1, STAT3, TP53
